Paper: PMC6485060
Gene lists read by software from the paper's tables and supplementary files (Rummagene). Names were converted to human gene symbols, whatever the organism studied; row order is not kept.

Column: 12929_2019_Article_523.nxml--Targets
Caption: binding sites in the circular sequence. For example, the first identified functional circRNA, human CDR**1**  circRNAs that function as miRNA spongesFosPax6, MyripPARP, SP1MAGE-AP21CCNE1, PIK3CD, EGFRHOXB13GDF5NANOG, OCT4, SOX2IL6R, DLX2Bladder cancerβ-cellsRetinal endothelial cellsHCCCRCGallbladder cancerFGF2PIK3CA, NT5ECTNNB1ZNF121C8orf4PTENCDK6E2F3ITCH/CTNNB1P21, PTENCBL/CTNNB1RASA1APC2LAMC, TRAF4SNAILFOXC1FOXF1FOXK1FOXP1, FOXP2TRIM33FOXO3WNT3AMEF2C, JUNZC3H4SIGMAR1SIGMAR1TIPARPERBB2ITCHHECTD1XIAPMETRNMEF2ABCLAF1Aurka, Bub1, mKi67P21NF1SMADNMT3B, MYC, EZH2,FBLIM1FN1LATS1RAB27ACol1a2, Col3a1, SMA, CTGFCBX8DAB2IP
Genes (28): APC2, CBX8, CDK6, CTNNB1, DAB2IP, E2F3, ERBB2, FBLIM1, FGF2, FN1, FOXC1, FOXF1, FOXK1, FOXO3, HECTD1, ITCH, LATS1, METRN, NF1, RAB27A, SIGMAR1, SMN1, SNAI1, TIPARP, TRIM33, WNT3A, XIAP, ZC3H4
